Gene lists read by software from the paper's tables and supplementary files (Rummagene). Names were converted to human gene symbols, whatever the organism studied; row order is not kept.

Genes (690): EPB41L4A, CREB3L2, SUMO2, AP1S2, ZNF276, FRMPD4, ADGRL3, SNX4, BRF1, MAPT, ENTREP2, BRDT, PITPNA, SUZ12, OLFM2, DENND1A, ZNF585B, PPIG, ERC1, ULK4, LDLRAD4, TDP1, SKI, SMARCA4, KNL1, DENND5B, CHRNA9, NLRP2, PDK1, CACNB4, NCOR2, CDC27, IL6R, FLT3, SNX6, MED13, NEDD4L, TULP3, NUFIP1, PTPRG, YY1AP1, MED1, SLC51B, SCG3, AP1S3, GON4L, SDC2, PTPRD, HIP1, MAVS, MIER1, CDKL5, RAD54L2, PHF14, CHST11, SPTBN4, NAALADL2, FLT3LG, RGSL1, NGEF, HABP4, SIRT4, MAST2, PI4KB, DRC9, MAEA, MTHFD1L, CHLSN, EEA1, ANAPC5, ZNF814, KYAT1, DIP2B, CACNA1A, TRPM6, NAA40, RAVER1, COL9A3, HS3ST3A1, ARHGAP35, MELK, PLPBP, P3H1, TULP2, BTBD9, KIAA1217, RBFOX1, GNG7, SF3B3, UNC13A, LRIG2, MASP2, TXNRD1, ADGRG3, CLMP, SLC26A5, MADCAM1, IGSF5, MTOR, PRPF3, QTMAN, TANGO6, NFATC3, PAFAH1B1, CINP, MKX, OCLN, NUSAP1, CPAMD8, WAPL, PKN1, JOSD1, RHBDF2, DMTN, TYW1, ALG14, FRMD5, PMS2, ZNF679, LDB2, CAPZA2, SAE1, PSME4, AP4S1, C2orf80, SHD, TNFRSF8, GRID2IP, ATXN1, TRAPPC4, FGL1, TMC4, NLRP7, DOP1B, HNRNPR, ACLY, VDAC2, SSH2, SRPK2, TASP1, VAV3, DCUN1D1, B3GALNT2, TUBA1C, LARP1B, CEP192, BICD2, SP1, LINGO2, INO80, MASTL, CROCC, FDPS, CFAP74, ZBTB46, PPME1, CELA2B, FAM107B, GATAD2A, MGST2, ZNF490, RERE, STX8, ARPC3, FPGS, DNM1L, PATJ, PIK3CD, TCF19, ANXA8, RBM47, MAMSTR, ZNF431, ANKRD24, ZNF627, PCNT, GNB1, TIMCC, UGT8, COX5A, MTMR12, PALB2, CDC42BPA, ATP6V0E1, ARK2N, DAGLB, CNOT6, TIMM44, DHX34, ASH1L, KLHDC10, SPATA45, TBXA2R, MTBP, ABCF1, CHPF2, ASXL2, KLHL27, DUSP4, AGAP1, VMP1, DNAH10, MB21D2, MCF2L2, UNC5C, PRKAR2A, ZFYVE9, ANKRD27, SLC26A8, PIK3R3, PPP4R2, BCR, PALM, SLC12A8, SLC9A8, DOT1L, DOCK1, ASIC2, RIOK1, ANO1, SPATS1, ARHGAP23, NXN, PNPLA7, PRKCG, CNTN4, VAT1L, C16orf46, ATXN2, ZFAND3, SMG5, HSCB, CACNA1C, PLXNA4, C5orf58, PCBD2, DLGAP4, TLCD4, CNST, CDH13, NUP210L, PAX2, MYO3A, NEGR1, SPNS2, ZNF48, PRAP1, SLC4A5, CLNK, TRPM7, HSBP1L1, FOLH1, SH2D4B, COMT, ARIH2, FSD2, PTPN23, NUP210, GRIK3, PRRC2B, SLC35F3, MICU2, TMEM62, MYO1C, NIBAN2, SPIB, SNX8, PPP1R13B, NSD1, NINL, TIAM2, ZC3HAV1, TUT4, RD3, ZNF839, KEAP1, SMC1B, NUP98, PIGL, TNKS, RAB7A, ESCO1, MOCOS, CLYBL, SLC6A6, SLC27A1, NUP155, ADGB, MYO9A, RIN3, OSBPL1A, LYN, TACO1, RBMS1, TULP1, DNAJC12, UVRAG, VDAC1, DLGAP1, RORA, CHRM3, ZC3H11A, CORIN, SFSWAP, ANK3, PLEKHM3, SYT9, MYO9B, MCU, ITGA2B, SEPTIN9, PSMD9, TSPAN16, MPND, ADA2, APOO, ZSWIM3, DRC8, CRTAM, SEMA3A, P3H2, ATAD2B, ANKRD16, GABRR1, SPHKAP, ZRANB3, ADAMTSL3, AHCYL2, VSX2, SMPD4, TAOK1, MGRN1, PRPF6, KALRN, NSUN2, ARHGEF10L, SLC47A1, DGKD, KIFC1, DEPTOR, FAF2, LRRCC1, DAG1, FANCA, SMTNL2, SOX5, TXNRD2, MAPK1, TRAPPC12, ZSCAN5A, ABCC1, BOLA2, EXD1, RHPN2, CUX1, MBP, GCN1, SLC13A5, ZNF37A, ATF6, HSPG2, ZDHHC14, ITGAE, NLRC5, STRN3, UBE4B, SRSF4, RPF1, ZSCAN21, MPPED2, IFFO2, ZNF804B, LRRC43, SLC28A1, SUGCT, SLC66A3, ZBED4, ANKRD26, HECTD4, FAM53B, GALM, HECW1, NLGN1, ST7, DLST, NPEPPS, CERS5, ADAR, ARHGAP18, ERBB4, DEPDC5, NUP153, RAB11FIP4, RBM4, OGDH, D2HGDH, CHFR, DYNLL1, RANBP10, TCTN2, ARMC7, COX8A, TCFL5, EIF4B, ACYP1, FOXK1, ABR, ANKRD11, KLHL42, LARS1, CACNA1B, COLEC12, ZER1, PIEZO1, SLC38A8, ANAPC7, ELOVL6, TFEB, PPP2R2A, USP49, DYNC2H1, MPPE1, ROR2, ULK2, NCOA3, LONP1, TSHZ1, MORF4L1, SUDS3, KPNA7, XPO1, MMP17, FAM53A, AMBRA1, NMT2, EIF2B3, ELFN1, FRS2, IPO7, NRXN3, NSD3, TYK2, RAD51C, MYO16, COPS7A, KIF1B, WDR59, UPF3A, ZMYM4, TRIM27, MTMR6, CELA3B, GLI3, ZBTB7A, ZNF398, TMEM192, SYNE1, SH3BP4, ARHGEF18, SLBP, PLEKHA4, RAB6A, CATSPERG, PDZD2, ZFP42, JUP, RBX1, HIGD1B, APBA2, SEC24A, CRISPLD2, PCGF6, CD9, OPA3, CTNNBIP1, NIPSNAP2, NCOA6, ECE1, FCGRT, FRMD4A, PIEZO2, DENND5A, TTC7A, N4BP2, TBC1D9, VPS54, PCCA, MACF1, NEDD4, KIAA0586, ALPL, BRI3, PRAG1, RAI14, CSMD1, DPYSL2, ZHX3, TLK1, MARK3, ODF2, SYT13, CLIP2, DNAJC11, NEB, STAP2, COL24A1, PITPNC1, CUL2, DNAJC17, NRG1, CALN1, CELF5, FAAP20, TP53BP1, CPLANE1, NFIC, KAZN, ZYX, CARD14, CS, CEP112, DYNC2I2, KCNN3, TTLL1, ABLIM1, NRG2, MLF2, MOB2, EDARADD, FAM186A, NEK5, SIPA1L3, NOS1, BEND3, ABLIM3, RYR2, TARDBP, SNF8, ALKBH5, EEFSEC, C5AR2, NKAIN1, RRP12, TJAP1, RCOR1, ACACB, ACSBG1, NIPA1, GRK7, ZDHHC5, PC, SUPT6H, TTC1, ANAPC16, SH3GL1, TAOK3, EXT1, COPS3, PTPRN2, CLSTN1, KCNK10, BCAT2, CLIC6, DNAAF9, FNBP1, PSD3, ADCY2, MED20, AKR1D1, NPRL3, HDGFL2, LGR4, RBAK-RBAKDN, WWP2, DENND3, CIITA, ATP9A, RAB40B, MAST1, MCM5, AP4E1, PRTN3, CORO1C, RPS6KA2, NLRP12, PLIN3, MAPK6, ANKRD55, CPVL, H4C3, CHD9, HNRNPD, SLC30A7, BDP1, DENND1C, MAGI2, KATNAL2, USP30, TRPM4, STAU2, MAX, CAPZB, PLTP, GTF2IRD1, TRAF2, CYTH1, ALG8, CERS4, RTN1, CYP20A1, PPFIBP1, PDE3B, ATP6V0A2, DNA2, SIGLEC9, KSR2, LLGL1, PXT1, GOLM1, TECPR2, KDM2B, ZNF587, FERMT1, ANKRD12, KIF11, UBAC1, MTF1, ADAMTS17, DNAL1, ALDH9A1, PPARGC1B, PRDM2, MTA3, PDCD6IP, NASP, AAAS, MINDY2, OXNAD1, CFDP1, LYPD1, ZNF766, COPA, MIGA1, MPHOSPH9, EML6, STK38, RAB22A, AAK1, TENM4, CHEK2, SPC24, XPO5, ADGRG5, ODF4, DIAPH3, KIF3C, CLEC18C, COP1, PPP1R42, MYRIP, FOXK2, SHMT1, LITAF, SEMA5A, TMEM39B, EFTUD2, ZNF765, FAM20B, NTM, TFDP2, C19orf18, CEP350, CRK, BBS1, ADH5, FFAR4, DNAJA3, CKAP2, HLTF, NFIA, PWWP2A, SUSD6, TGFBR3, HPSE2, SEC23A, DDX46, TRIM62, HUNK, MAP3K7CL, LSG1
Column: 40246_2018_170_MOESM10_ESM.xlsx-vcf_df-Unnamed_10
Caption: GOH-m, which in turn far surpassed the rates of GOH-M (Additioanl files 9 and **10**)  Table S9. The exact residue-by-residue SNV mutations in each sample of the AluScan N-T-M trio sample cases. (XLSX 214 kb)

Genes (1501): GNG7, IPO9, C1S, RPS6KC1, PARD3, CLMP, SLC9D1, ARHGAP18, ACO2, NOLC1, BTBD7, STK10, LDB2, ARRB1, PRKN, ZNF429, DNAJC17, TACC2, WDR47, USP34, CEMIP, GLI3, HSPA12A, CRTC1, DENND5B, NXN, JHY, SH2D4B, SLC18B1, F13A1, RNFT2, TXNRD1, COPRS, ATP8A1, MBP, ACVR1B, TMEM245, ZNF85, KCNIP4, ZNF541, SIRAL1, TRPM6, MYO10, DYNLT2B, MEOX1, CRYBB2, RCC1, ECD, ZNF317, ARL5B, RAP1GAP2, SLC71A2, PDZRN3, KCNK10, PKD1L2, PSPC1, DGKI, ABCD2, GREB1, EMILIN2, DHTKD1, RPRD2, TESK2, PLAC8, ZNF566, AUH, KIF11, MORF4L1, SIM2, COG6, SLC4A5, FAM222B, KCNN3, ACER1, MYH13, SPG7, ZMAT4, GGCX, NIPA1, NIBAN3, SPMIP3, PRPF8, LSG1, ZNF93, NLRP2, KLHL27, KANK4, FOXK2, PUM1, ANKRD55, CMBL, SLC20A1, MMP16, PCCA, WDR48, SLC1A6, TRMT9B, EP300, SENP5, KCNQ3, TACO1, KPNA6, CASP8AP2, CELF5, STK38, GABRG3, LRRCC1, PRPF3, ARSJ, MROH5, SHFL, MIB1, PCBD2, SLC16A2, SEC14L1, CLNK, ANAPC16, CEP192, KIF13A, RAB3B, ESPL1, ELOVL6, FGD3, GFPT2, FHAD1, GIP, ZNF17, ECE1, CSMD1, GXYLT1, EHD3, SLCO1A2, GSR, DCAF12, TM9SF4, SNX9, NMT1, MCCC2, SRL, MOB3A, OXR1, CFAP43, ACAP2, CYP17A1, TMEM87B, MBNL2, TLL2, SFI1, KDM4C, PLIN4, GLOD4, EIF4E2, LRP1B, TAB1, MEMO1, NVL, SESN3, DNAAF9, TMEM44, PKIG, ARID3A, ACTR2, HIPK4, SQOR, CRYBB1, SANBR, YIPF2, MARF1, OPA3, RCN3, UTP11, ENTREP2, RAB30, GGA1, SNX4, PPARA, DNAJC16, MYH9, FERMT1, ZNF611, WDR44, NDRG3, KAZN, CTTNBP2, C1orf146, CATSPER1, ANKRD39, TPX2, ATRN, ATP10A, FAF2, ZNF90, PTPN12, MTF1, PRKAR2A, P3H2, SLC44A3, PCSK5, FIRRM, SZRD1, PSIP1, MTA3, DMTN, CAGE1, ADAT1, TMEM38A, UBTD2, ADAMTS17, TOMM70, DCAKD, DOP1B, MRPL22, ARMC2, DDX55, MST1R, TDP1, CFAP300, CSTF3, COL4A3, KATNA1, MCM8, LARS1, MYPOP, WWOX, MACF1, CLOCK, PTPA, TSLIG1, SAP30BP, ELAPOR1, C16orf96, DNAH5, RGS10, CD320, GLT1D1, OLR1, FAM161A, TIPRL, BDP1, SETD1A, RRP12, LIN52, TMEM229B, DAGLB, CFAP299, PARP15, PPFIA3, MARVELD3, ZAN, LRRC4C, CFAP263, NDUFB5, WDR70, MYO1D, ESRP1, DNAJC5, KLRG2, NCOR2, ANKRD44, FBXL19, ZNF660, SMIM20, SHPK, DNAH11, CYB5B, SLC30A9, SORT1, SDK2, LRP5, MAP3K19, SERPINI2, NLRP9, ALDH9A1, NT5M, EPS15, GPR107, PHACTR1, MEIS3, AXIN2, DENND1A, CARD14, CAPZB, ZNF600, NFIC, ACSL1, KLHL21, EPHA4, NCOA6, ZNF276, DOCK3, SOX5, BCL2, CORO2A, LIG1, WDR76, PPIL3, UBE2V2, NKPD1, ARNT, FLNB, HAGH, TMCO4, TBXAS1, MAST4, ADNP, PPIL2, CTU1, CDH3, SLC4A7, PPP1CC, PIEZO2, GLS2, MXRA7, BCAS3, DDAH1, TNXB, ACER2, THRAP3, PKD1L3, GDA, ABR, SAMD3, TRIT1, UBE2H, GREB1L, DNAJC2, MORN3, TIAM2, ZNF556, LYPD6B, RNF126, LTBP2, CRLF3, ARHGAP21, PRSS57, PDSS1, PLOD1, SYNE1, VCL, MTOR, ABCA8, KCNA6, PPIG, CMTM3, SLC25A20, PSAT1, PEX14, SKAP1, ADAMTS18, SNCB, SNRPN, TBC1D9B, SSH2, DGCR2, CTNNA3, DEPDC5, PCYT1B, EVI5L, USP48, MPP7, CEP104, PIK3C2G, CLIP1, ZBTB46, TMCC1, MKKS, ARSG, PIEZO1, CPT1A, AEBP2, MMP20, FAM20B, C7, C8orf44-SGK3, KANK3, ATP9A, SUN5, SIGLEC9, SEPTIN6, PLAAT3, DUSP3, ARID1B, ABCF1, DPEP1, NSD1, ITGA8, KCMF1, LMBR1, TPRG1, XPNPEP3, TRAPPC9, CNTN5, CHD9, GALM, DAB1, AFF3, CACNG2, GATA3, ZNF724, ADD3, RBM47, UBAP2L, EIF2B3, DNAJC1, ARMC3, ATPAF2, NEGR1, AFAP1, SCAP, ACSF2, PIBF1, PARP11, COL13A1, FRMD5, ALPK2, CHEK2, ATL2, LAMA5, NMNAT2, ZNF573, ABLIM1, ZNF33A, RHOD, ABCC4, BBC3, NME5, CLSTN1, BRCA1, GOLM1, DIS3L, RAD9B, SMAD3, UEVLD, NALF1, KATNAL2, PRRX2, CDH1, GAK, MGRN1, USP6NL, RTF1, ENOSF1, SLC2A1, COL25A1, CLYBL, PPFIBP1, TUBGCP3, COG4, SETD2, FAM3A, GPATCH4, VMP1, ZNF765, KHDRBS2, RSPH6A, ARHGEF10L, RILPL1, TADA2A, HERC2, KCTD2, TBXA2R, XRCC6, OPCML, PSMA1, TTC3, NCOA2, MTDH, C1orf141, GRB2, TBC1D9, TSTD3P, LATS2, NCF1, CENPI, POLE, POLQ, DYNC1I1, STK32B, PCGF3, JUP, ZER1, DCAF1, ANKS1B, PLEKHA7, TRAPPC8, TTC39B, SBF2, CARS1, RECK, SYT13, RAB11FIP3, BMERB1, DPP10, GABRA2, WDR81, BCL2L13, ANKRD24, NEDD4L, CYP20A1, PTH2R, RAB5C, RC3H1, ACBD5, RADIL, DPYSL2, CCDC9, LONP1, MYOM1, RPSA2, MAP4K1, TMIGD2, TRIM14, FHL2, PTK7, DLG2, MADD, FARSA, EFCAB6, SYCE3, GPR139, METTL3, SYN3, RBMS1, MIGA1, TMED10, PGAP1, TIMP2, APBB2, KSR2, ZC2HC1B, PIKFYVE, PRELID3A, ALG8, YEATS2, AASS, ARID4B, MCTP2, LRRC37B, MAD2L2, SELENOV, TBX10, AKNAD1, CBL, SPDYE3, CATSPER2, DDX50, PIGL, PRKACA, CPVL, ZNF37A, AFF2, FBXO11, TMEM177, ASPH, NCOA3, HOOK2, SLC28A1, SEC22C, RANBP10, NID1, CNTNAP5, NUP98, TMEM266, ATP2B2, EIF4ENIF1, FEZ2, CD226, SDHAF4, RNF125, CIITA, CDC42BPB, MADCAM1, LDLRAD4, PTDSS2, KIN, ACAD11, PLEKHG1, NIBAN1, NMRAL1, HNRNPL, MTPAP, RERE, RIMKLA, TVP23A, PIP5K1A, FAM171A1, ETV4, SGMS1, MAP2K1, TRPC1, PFKFB3, SLC8A2, PDE4A, LITAF, RAP1GDS1, TRAPPC12, FAM178B, AGPAT3, ZNF652, SPG11, PXDN, MBNL3, HMGXB4, ADGRE2, CIMIP2A, MCTS1, UNK, OGG1, OSBP, AOC1, MAU2, NELL1, PKN1, HNRNPR, GINS2, URB1, RIMS2, RNF168, KIF13B, KCNIP1, CMYA5, PRKCE, FAM114A1, TLK1, PDPN, XPO5, TLE6, MRPL10, WDR5, BACE1, TTLL6, ANO3, EXD1, ASAP1, GON4L, LHFPL6, ARIH2, SF3A3, CDC25A, PCGF6, ZBTB21, USP28, SVIL, PTPRD, CDK14, PALD1, PSD3, NUP188, ATP2C2, ATF7, UBR3, GET3, SOS2, ZSCAN21, GLB1, DENND5A, PRR14L, ADCY5, IDE, HYCC1, RARA, AQP7, CENPH, LRFN2, ABLIM3, PDE8A, ZSCAN2, EARS2, KXD1, HIF3A, ZNF76, CATSPERG, TUBD1, FGF1, PPEF2, NSMCE2, PDPK1, DNAJB6, OSBPL10, FRMD3, SAE1, PNKD, PACRG, BLTP3B, LTAP1, FNDC1, SDHAF2, PDE3B, STK24, OIP5, PACS2, MMP28, SACK1D, CTNND2, RNF41, RYR3, CTBP2, FRMD4A, LRRFIP2, PDE7A, NAALADL2, BBOF1, MYO1H, INPP1, CTNNBIP1, ACTR1A, CUX1, ULK2, AARS1, DMWD, PGBD5, RBPMS, TRAPPC2, PRKCI, ATP8B3, GRIK4, VSX2, COG3, SEPTIN9, GALNTL5, TEX11, ZCCHC10, DAND5, TMC7, GPHN, SPATA17, SRSF5, TMEM132D, LAMA3, TCF4, CCDC68, KANSL3, RUVBL2, TPCN1, LRP11, MAP4, ANKRD27, PADI6, ADAMTS2, CCDC81, TMEM50B, FAM227A, ADSL, TEX14, WBP1L, SEC23A, ULK4, FSTL5, RALYL, CEP63, WNT5B, IFT25, C6orf132, RNF31, PTPN7, PPARGC1A, AHCTF1, RIF1, FREM1, TAF8, USP16, DOK6, RFLNB, ZNF737, DDHD2, CNGB3, MVB12A, FOXK1, RNF213, MOB2, GRIA2, NOS2, GRK4, HBG2, AOPEP, BPTF, PRUNE2, SEL1L2, SMOX, ELAC2, CFAP97, PALS1, CDC123, CDK7, CNBD2, PTGIS, ZNF681, TP53BP1, SMIM19, GRIK1, PARD3B, NCAM2, DCLK3, NLGN1, ADGRA2, LZTFL1, AVL9, FANCA, NWD1, PBX3, FOXO1, GMPS, RELN, JMJD1C, SNAP23, WWC2, ATXN2, VPS72, QRICH1, PPP2R5C, HNF4G, ZNRF1, MYH10, FUT8, ZNF675, HIC2, NFAT5, DNAI3, ANKRD17, TJP3, MED1, DKKL1, SYTL2, MLH3, DNAJC14, PBX4, CECR2, RNF157, MCTP1, UGGT1, YY1, RPS6KB1, TXLNG, MELK, NKAIN1, PIK3CB, ZFHX3, ENTPD5, SLC25A17, FAM241A, LYPLAL1, LUC7L, BTF3L4, RILPL2, GMDS, SCAI, HIP1, ELL, RFC2, PTGES3, BCAR3, DLG3, PPP6R2, SEMA3A, MOV10L1, SGCD, BRF1, MEI1, BBS1, CDCP2, GTPBP4, SDCCAG8, ABCC1, CUX2, ASIP, NCEH1, KIFC3, KASH5, HMG20A, GPR160, HELLS, MCCC1, SHROOM2, ACACA, ZNF143, NIN, ANK3, SNTA1, CCDC18, INSR, RGS20, ZZZ3, NUDT5, CMKLR2, BNC2, PLA2G4C, GK, TAOK1, NUB1, ANKRD16, MYO18B, RNF4, PSMD9, ADAMTSL3, EDARADD, COL14A1, GOLPH3, GOLGA5, NUP153, CMIP, FCGBP, FAAP20, ST7, CARD11, EZH1, GARRE1, AJAP1, TRAP1, RNF13, STK25, SPATA45, GSDMB, PDE6D, MARCHF5, GAS2L3, MINDY2, PHAX, KCNIP3, DYNC2I1, NBR1, ARHGAP10, PARN, ADGRG5, WWTR1, EEA1, MTHFR, MARK3, MTHFD1L, CREBBP, DISP3, NT5C2, BCAS4, WDR62, CLASP1, EXOC6B, STEEP1, RPA1, CCDC125, NCOR1, RAB10, NCAPH2, UBE2D2, ZNF766, PPARD, ERC1, ZNF845, KMT2C, INTS15, TTC23, NSUN6, AP1B1, WDR88, TMC5, AP1G1, GDPD1, RBFOX1, LCK, BTBD1, TYW1B, GALNT17, SLC24A4, GAGE1, COL24A1, ZNF468, ODF2, USP49, UBAP2, PRIM2, CD2AP, SLC7A7, DDA1, CEP55, CIROZ, PCSK7, CKAP5, TMEM51, ACVR1C, TANGO6, TENM3, TBC1D25, PRPSAP2, ASIC2, EHMT1, FHOD3, SULF1, BLM, KIAA0319, PAFAH1B1, TOM1L2, LAX1, NPAS2, CTNNA2, IQCB1, ZFYVE28, TNFRSF8, MRPS31, TFDP2, GATAD2A, ZBTB44, VPS35L, ZNF500, MYH11, ATP6V0E1, ZNF778, AVEN, ACSM4, GNB1, STX8, EIF3D, CACNA1A, REST, CACNB4, JADE1, APP, SNUPN, SRPK2, AXDND1, SEMA3C, IKZF2, TTLL1, RLIM, SENP2, RCOR1, DEAF1, AP2A1, ADAP2, LIN28B, UBE2G1, TOP3A, ABHD18, ERMP1, ZNHIT6, C12orf76, LRRK2, ASCC2, ILRUN, FAM177A1, HHIPL2, TUBA1C, CCDC88C, SLCO3A1, POPDC2, PDZD8, CEP131, PDE6G, DOCK11, ST6GAL1, PRR5, FAM169A, MTFR1L, UBXN2A, STARD9, KLC4, OCLN, MINK1, SIGLEC1, PAN2, P2RX4, FMN2, CCDC62, PPP3CC, PRODH2, AIFM1, SUMO1, VDR, ZNF483, GTPBP1, EPHB2, D2HGDH, PLXNA4, BRCA2, ZNF398, ARHGEF3, MTARC1, KIF2A, PC, PEPD, MITF, MPHOSPH8, ALG13, RTCA, ETV3L, ACOT7, KCNK9, LRMDA, MYRIP, USP37, UNC13A, EDAR, LAMA1, EFCAB12, TPTE, ELMO1, AGPS, TET3, PLCB1, DHX8, FLACC1, CAMK2D, ZDHHC14, NTM, SKI, TWF2, YARS2, PFKP, DYNC2I2, GNA14, NMNAT1, PXN, SCARB1, KLC1, TRIM63, DCLRE1C, GK5, C16orf46, BRD4, PDE6A, ESR2, ZNF606, SCFD2, RPTOR, CATSPERD, COQ8A, TRIM16, EZH2, NISCH, RGS6, TANK, ZBTB35, PALM, PDSS2, KIF1B, SRGAP3, RAB38, FOXP1, UVRAG, RPS10-NUDT3, GABPB2, DENND2A, SLC35D2, PDCD11, ADAM22, AHR, GAS7, ALDH2, METTL6, MAP6, PXT1, SETD7, NUP93, CHRNA9, FLT1, TGFBR3, RNF216, LRIG1, LDLR, LYN, ABTB3, GOLM2, PPP2R5E, SH2D7, ZBTB43, PLS1, PITPNC1, RNF220, FILIP1, TEKT1, PBRM1, POLR1B, TMEM201, SEC24B, IGF1R, GIPR, LRRC8A, UBE2R2, PTPRA, NEK8, TMEM181, HLCS, TRIM71, SFXN5, RYR2, RREB1, COL22A1, SIDT2, RGS7, GRID2IP, ASB7, SLA2, SIRT5, GEMIN8, RHOA, ERAP1, KDM3B, IL1RAPL2, LIPH, PDS5A, USP43, YPEL1, EFR3B, UBE2E1, SEZ6L, PLXDC1, TXN2, NRG1, FBXO42, GALNT15, LHPP, KYAT1, FAP, ORC5, TOX2, COL4A4, PIK3R3, ERGIC1, SULT2B1, AGBL2, SLC2A8, CDKAL1, HECTD1, TRMT1, MKNK2, ATP6V1C1, MAEA, MAP3K11, RXRA, TATDN3, HEG1, MRTFA, ADCY3, KCNH1, SMAD1, NFXL1, INPP5D, ART5, CAMTA1, AFF4, ZNF236, CALN1, PDE4C, KPNA7, ROCK1, APBB1, KIAA0825, TECPR2, SEPTIN14, AGAP1, FGF14, INTS14, NAV2, MSI2, EDEM2, LEO1, B3GALNT2, VAPA, AGBL4, EPC1, SCG3, CNTN4, PCYT1A, ZMYND8, ROR2, SLC35F1, DNAJA3, USP7, PAK1, IGFBP7, ANO7, C2, CHURC1-FNTB, CNTN1, NBAS, GTF2E2, SH3GL1, VGLL4, UNC13C, UNC79, LAPTM4B, RAD51C, KIF3C, NAV1, IPCEF1, HEATR4, GALNTL6, DOK2, KIAA0319L, PTPRT, MKLN1, ST18, MAPK10, AMD1, ASH1L, FLYWCH2, HEATR5B, MYO18A, ACSBG2, HRH1, CPAMD8, DNER, NPRL3, RAB28, NR6A1, TTC28, RASGRF2, SPTAN1, PPP1R14D, ESCO1, POU2F1, TRIM62, AFG2A, SNX8, GSDMC, ACTN4, LGI1, ADCY2, ARHGAP26, SLC33A1, TMEM120B, CLCA2, EML6, SYT16, HPSE2, PLB1, HS6ST2, ATF7IP2, SLC16A1, SNX25, CNST, IFFO2, PRKCA, RGS8, DNAL1, ATXN7L1, PLIN3, LRRC34, DPY19L4, HPN, OPA1, RAB6A, DSCAM, CXCL16, EXOC4, LRRTM4, ENPP6, SQSTM1, RTN4RL1, AP4E1, MBTD1, COX6A1, PI4KA, SRP9, MAML3, ZNF155, PTPN5, ODF4, RABGEF1, RHPN2, CAMK1D, PHACTR4, WDR59, REV1, VPS53, SDK1, CCDC146, FIG4, NGEF, EHBP1, CCND3, PGM2, CELA2B, KCNMA1, AKAP13, DR1, MIER2, RYR1, ESRRB, CRYBG2, CDK12, VWA5B1, NOS1, SMAD6, YAP1, PACSIN2, DPP6, EAF2, SMPD4, LRRC56, CA8, IL20RA, SAMD14, PPP1R16B, SPEN, THSD7B, METTL2A, ETFB, NAA15, LONRF2, CDKL1, RPF1, CEP164, POLK, STOX2, TTI2, C2orf92, ESR1, CRYL1, GTF2I, KIF26B, CELA3B, COPS7A, BOLA2, IFT56, COL26A1, CNTNAP2, MAP2K5, SNRPD1, SPNS3, TECR, UBE2W, TGFB2, UBR2, CP, SPATA7, ITGB3, LIN28A, PKNOX1, IHO1, SORCS1, SNX29, FMR1NB, XKR3, NPLOC4, PHF20, SGCZ, AKAP12, SH3KBP1, AP2A2, MPHOSPH9, PCF11, TBC1D8, ITPR3, BSN, FXYD7, SLC9C2, NFATC3, SLC26A1, MAD2L1BP, MLLT10, MAML2, SBNO1, SPPL3, LARP4B, MAGI1, LGR6, CASZ1, CHAF1A, SLC13A4, ANKRD28, LARP4, CELSR1, SH3GLB2, HSD17B12, XRCC1, ODAD3, BRIP1, RAF1, MAP3K13, MFHAS1, CCNY, CLSTN2, NPAS3, GPBP1, UBR1, FBXO47, CNOT6, TNS3, PDZD2, DNAJC12, SETDB1, MPND, GIGYF2, MUCL3, PASK, RAP1A, SIRT1, SHANK2, WDR7, TBCD, STOX1, OSBPL2, CNOT10, ATAD5, SNTG1, FERMT3, DRC9, HDAC1, ABHD12, NIBAN2, SLC17A6, ARL15, ELP1
Column: 40246_2018_170_MOESM4_ESM.xlsx-B-N-P-T-Unnamed_11
Caption: in the samples analyzed, mutations involving them are listed in Additional files 3 and **4**  Table S4. The exact residue-by-residue SNV mutations in each sample of the B-N-P-T tetra sample cases. (XLSX 652 kb)

Paper: PMC6104001 (part 2 of 2)
